Paper: PMC11909280
Gene lists read by software from the paper's tables and supplementary files (Rummagene). Names were converted to human gene symbols, whatever the organism studied; row order is not kept.

Column: 41467_2025_57924_MOESM9_ESM.pdf-2-Unnamed_1; 41467_2025_57924_MOESM10_ESM.xlsx-Figure_2F-gene; 41467_2025_57924_MOESM10_ESM.xlsx-sFigure_4B-gene
Genes (6): NUCLEOLIN, PTPRZ1, SDC4, ALK, SDC3, PTN
